Paper: PMC9767871
Gene lists read by software from the paper's tables and supplementary files (Rummagene). Names were converted to human gene symbols, whatever the organism studied; row order is not kept.

Column: 43018_2022_470_MOESM11_ESM.xlsx-Ext_Fig_1d-Extended_Data_Fig_1d
Genes (39): ACTA2 CD14 CD320 CD3D CD68 CD79A CD8A CFTR COL1A1 COL1A2 CPA3 DCN EPCAM FCER1G GZMA HPGDS IL7R JCHAIN KRT19 LTC4S MS4A1 MS4A6A MZB1 NKG7 PCSK1N PECAM1 PLVAP RAMP2 SCG3 SCG5 SCGN SPINK1 SPP1 TAGLN TPSAB1 TPSB2 TTR TYROBP VWF

Column: 43018_2022_470_MOESM11_ESM.xlsx-Ext_Fig_1f-Extended_Data_Fig_1f; 43018_2022_470_MOESM2_ESM.xlsx-Fig_1b-Source_Data_Fig_1
Genes (11): SLC26A11 SLC26A6 SLC26A7 SLC26A9 SLC4A10 SLC4A2 SLC4A3 SLC4A4 SLC4A5 SLC4A7 SLC4A8
